Paper: PMC12228884
Gene lists read by software from the paper's tables and supplementary files (Rummagene). Names were converted to human gene symbols, whatever the organism studied; row order is not kept.

Column: nihms-2063972.nxml-Table_2-Cytokine
Genes (10): IL13, IL15, IL17A, IL2, IL22, IL3, IL4, IL6, IL7, IL9
